Gene lists read by software from the paper's tables and supplementary files (Rummagene). Names were converted to human gene symbols, whatever the organism studied; row order is not kept.

Genes (19): ALKBH5 FTO HNRNPA2B1 HNRNPC IGF2BP1 IGF2BP2 IGF2BP3 METTL14 METTL3 RBM15 VIRMA WTAP YTHDC1 YTHDC2 YTHDF1 YTHDF2 YTHDF3 ZC3H13 ZCCHC4
Column: medi-104-e44443-s001.xlsx-Sheet1-Supplementary_Table_S1_The_N6-methyladenosine_m6A_regulatory_genes

Genes (12): ALKBH5 FTO IGF2BP2 IGF2BP3 METTL14 METTL3 RBM15 WTAP YTHDC2 YTHDF2 YTHDF3 ZC3H13
Column: medi-104-e44443-s001.xlsx-Sheet2-Supplementary_Table_S2_Final_Set_of_12_m6A-Regulator_Genes_Selected_by_cis-eQTL_Availability

Genes (6): ALKBH5 FTO METTL14 RBM15 WTAP YTHDF3
Column: medi-104-e44443-s001.xlsx-Sheet5-Supplementary_Table_S5_Causal_Estimates_of_m6A_Gene_Expression_on_AP_Risk_Based_on_IVW_Mendelian_Randomization_Analysis

Paper: PMC12440514
